Paper: PMC13808267
Gene lists read by software from the paper's tables and supplementary files (Rummagene). Names were converted to human gene symbols, whatever the organism studied; row order is not kept.

Column: v1.xml-Table_4-Gene
Genes (10): FUT6, CYP3A4, ZNF449, ILDR2, SLC6A14, ODAM, LRRC66, TNIP3, PGLYRP2, SCN3B

Column: v1.xml-Table_5-Gene
Genes (8): TNFSF18, ZSCAN30, ALDH1B1, LRRC66, RSPO3, SLITRK5, AMOTL1, IL4I1

Column: v1.xml-Table_6-Gene
Genes (8): PLIN4, IGSF10, PGLYRP2, TNIP3, PSORS1C2, RSPO3, KLK10, BCHE
